Gene lists read by software from the paper's tables and supplementary files (Rummagene). Names were converted to human gene symbols, whatever the organism studied; row order is not kept.

Genes (402): AATF, ABCC11, ABHD3, ABLIM3, ACOXL, ACYP2, ADAMTSL3, ADCY1, ADCY8, ADGRF5, ADGRG5, AKT3, ALKBH8, ANGPT1, ANKRD29, AP2B1, ARHGAP15, ARHGAP22, ARHGAP28, ARHGAP42, ARHGEF26, ARL5A, ARMH4, ARSJ, ARV1, ASIC2, ASNS, ASTN2, ATAD5, ATP2C1, B3GNT5, BHMT, BICC1, BRINP2, BRINP3, BSPRY, C2CD3, CAAP1, CACNA2D1, CALN1, CAPS2, CBFB, CCDC17, CCDC178, CCDC3, CCDC88A, CDC42BPA, CDC50A, CDH13, CDH4, CDK7, CDKAL1, CDYL2, CEP89, CH25H, CHD1L, CHD7, CHERP, CHN2, CHRM3, CHSY3, CLDN10, CLPX, CNOT6L, CNTN5, COMMD1, CPEB2, CPNE4, CPNE8, CPVL, CRCP, CSMD3, CTBP2, CTNNA1, CTNNA2, CTNNA3, CWC27, DAGLB, DAPK2, DCDC1, DDX42, DDX6, DENND2B, DERA, DERL1, DGKB, DGKH, DKK3, DLG2, DLGAP2, DMTF1, DNAH11, DNAH8, DNM3, DOCK2, DPF3, DPY19L2, DPYD, DRC8, DTNA, DUSP19, DYDC1, DYDC2, EFCAB6, EFHC1, EHBP1, EIF4G3, ELAPOR2, ELMOD2, ELP2, ELP3, EMC7, ERC1, ESR1, EXOC4, FAM124A, FAM177A1, FAM185A, FBXW12, FER, FGD6, FGF14, FHIP1A, FIGNL1, FMN1, FOXE1, FOXO3, FRMD4A, FRYL, FYN, GABRB3, GABRG3, GAD2, GALM, GAS2, GNA11, GNA15, GPAT2, GPBP1L1, GPC5, GPM6A, GPT2, GRB2, GRIA4, GRID2IP, GRIK2, GRIN2B, GRM3, GRPEL1, GSDME, GUCY1A2, HDC, HECTD1, HEPHL1, HIPK2, HK1, HLCS, HMCN1, HMX1, HPSE, HRH3, HS3ST3A1, HS3ST4, HS6ST3, HSD17B4, HUS1, ICE2, IL15, INTS4, IQCJ, ITGA2, JAKMIP2, KCNH1, KCNIP3, KCNIP4, KDELR2, KIAA1191, KLHL1, LARGE1, LARP1B, LCTL, LDB2, LEP, LIN7A, LMO7, LMTK2, LPP, LRMDA, LRRC7, LRRC9, LRRTM3, LTA4H, MACC1, MALSU1, MAMDC2, MAML2, MAP1B, MAP3K5, MAPK10, MARK1, MCF2L2, MCU, MDM2, MEI4, METTL25, MICAL2, MMS22L, MND1, MORC1, MRPS5, MRTFB, MSH3, MTCL2, MTG2, MTUS2, MYOF, NAE1, NALF1, NASP, NAV3, NDST3, NDUFAF2, NEDD4L, NEGR1, NELL1, NHEJ1, NINJ2, NOX5, NPHS2, NRAP, NRG1, NSMAF, NSUN3, NSUN6, NUDCD1, NUP107, OAZ2, OLFML1, ONECUT1, OPCML, OPTN, OSBPL2, PABPC1, PAK5, PALM2AKAP2, PAQR8, PARD3, PARD3B, PARP8, PBX1, PCDH9, PCLO, PCNX1, PDE3A, PDGFD, PDILT, PDS5A, PDZRN4, PECR, PEX1, PEX5L, PIK3C2G, PIK3C3, PIP4P2, PIP5K1B, PKM, PLA2G4A, PLCB4, PLCZ1, PLD5, PLEKHA7, PLS1, PON1, POT1, POU2F3, PPP2R3C, PRAG1, PRKG1, PRKN, PROM2, PRRT4, PSMB2, PTPRG, PTPRM, PTPRT, PUS10, PYROXD1, RAB27A, RAD51, RAD54L2, RALGAPA1, RALYL, RAMP1, RAPGEF1, RAPGEF3, RB1, RBM19, RBM28, RBMS3, RCAN2, RCAN3, REC114, RERG, RETREG1, RGS6, RHEX, RHPN2, RIMS2, RNF113A, RNF180, ROPN1, RUNDC3B, RYR2, SAMHD1, SCARB2, SCGN, SCMH1, SCP2, SDCBP, SEMA3A, SEMA4D, SEMA5A, SHPRH, SHQ1, SIL1, SKA1, SLC12A5, SLC14A1, SLC25A27, SLC35E1, SLC35E3, SLC39A11, SLC9A9, SMCO2, SMYD3, SNX24, SNX29, SORCS3, SOX5, SPAG16, SPIDR, SPON1, SRP54, STAT3, STEAP3, STK31, STK32B, STXBP5, SYNDIG1, SYNE2, SYNPR, SYT9, TBC1D19, TBC1D7, TBC1D9, TERB1, TGFA, THNSL2, THSD7B, TLDC2, TLL1, TLN2, TMC3, TMEM135, TMEM167A, TMEM169, TMEM229A, TMEM232, TMPRSS11A, TMPRSS15, TNN, TRDN, TRIM15, TRIM9, TRMO, TTC13, TYR, UCP3, USH2A, VGLL3, VPS50, VTCN1, VWC2, WAPL, WASHC5, WDFY3, WWOX, XKR4, XPR1, XRCC5, YME1L1, ZBTB7C, ZCCHC7, ZFP37, ZMAT4, ZMYM6, ZNF311, ZNF407, ZNF609, ZNF804B, ZRANB3, ZWILCH
Column: 13059_2024_3288_MOESM2_ESM.xlsx-Table_S28-Unnamed_4

Genes (536): AAAS, ABCA7, ABCB11, ABCC9, ABHD16B, ACD, ACOXL, ADA, ADAM28, ADGRB3, ADGRL2, AFG2A, AFTPH, AGBL2, AGO2, AGTPBP1, AHCTF1, AIG1, ALMS1, AMPH, ANK1, ANKEF1, ANKFN1, ANO10, AP1S3, AP2A2, AP4S1, APBB2, APLF, AREL1, ARHGAP10, ARHGAP25, ARHGAP26, ARHGAP45, ARHGEF17, ARHGEF4, ARID3A, ARL6IP6, ASCC3, ASIC2, ASIP, ATF7IP, ATG5, ATRNL1, AURKB, AXDND1, AZU1, B3GALNT1, BAIAP2L2, BAZ2A, BBS7, BCAR1, BMPER, BORCS6, BPI, BRD9, BRK1, BRPF3, BTBD7, BTG3, CABS1, CACNA2D3, CADM2, CADPS2, CAMKMT, CARMIL2, CCDC134, CCDC191, CCDC28A, CCDC68, CCDC85C, CCDC88B, CCDC93, CCM2L, CCNK, CCSER1, CD55, CD86, CDK14, CDKL1, CENPT, CEP170, CEP72, CERS6, CFAP43, CFAP92, CFD, CIDEC, CLOCK, CLYBL, CMKLR2, CNN2, CNTNAP5, COBLL1, COL14A1, COL16A1, CPA6, CPAP, CPNE3, CR2, CRACD, CRISPLD2, CRMP1, CSMD1, CSRP1, CTC1, CTCF, CTNND2, CUL1, CXADR, CYFIP2, CYSLTR2, DCAF12, DCHS2, DDX28, DDX39B, DEFB125, DERA, DLG2, DMAC2L, DNAH3, DNAH6, DNAJC5, DPEP2, DPEP3, DPP6, DSN1, DUS2, ECT2L, EDC4, EDIL3, EFCC1, EFR3B, EHD4, EIF2S2, ELANE, EMSY, ENKD1, EPHA6, ESPL1, ESRP2, EVA1C, EVC, EVC2, FAF1, FARSB, FAT2, FAT3, FBN2, FBXO48, FCF1, FMN1, FNDC9, FOXA3, FOXP1, FREM1, FSIP2, FSTL5, FYCO1, GABRB1, GALNT1, GALNT18, GALNT5, GCSAML, GFOD2, GIMD1, GLT1D1, GNAO1, GPATCH2, GPC6, GPR18, GRIN3B, GRM7, GRM8, GUCY1A2, HAX1, HBEGF, HCK, HEBP1, HECTD1, HECTD4, HERC5, HERC6, HHAT, HIVEP3, HMGA2, HNF4A, HS3ST3A1, HSD17B12, HTT, HYAL1, HYAL2, HYAL3, IFRD2, IL17RE, ILDR1, IMMP2L, IMPG1, IRAK2, IRF2BP1, ITGA1, ITGA2, ITGB7, JAGN1, JAM2, JAZF1, KAT6A, KCNAB1, KCNH7, KCNIP4, KCTD8, KIF13A, KIFAP3, KISS1R, KLF12, KRT5, KSR2, L2HGDH, LAD1, LAMC2, LCAT, LCOR, LCORL, LDHD, LIN28B, LIPH, LKAAEAR1, LPCAT1, LPIN1, LRP1B, LRP4, LRP8, LRRIQ1, LRRK2, LSAMP, LTBP2, LTN1, MACROD2, MALRD1, MAP3K13, MAP3K2, MAP6, MARCHF1, MCCD1, MCF2L2, MCHR2, MCM4, MDGA2, MED16, MED9, MEDAG, MGST1, MIA2, MINPP1, MKNK1, MMP16, MMP27, MMP8, MOG, MPP7, MRPL14, MRPS24, MSI2, MTBP, MTCH2, MTCL2, MTR, MTUS1, MUC19, MYBL1, MYH10, MYL4, MYPOP, MYT1, NAA25, NAALADL2, NAV3, NBEA, NBN, NDEL1, NDUFB5, NECTIN3, NEK10, NFATC3, NGB, NGFR, NGLY1, NKAIN2, NMU, NPBWR2, NPC1, NRN1L, NRXN1, NT5C2, NTMT2, NUTF2, NYAP2, OLFM3, OPRL1, OSBPL8, PADI1, PADI3, PARD6A, PARP4, PCDH15, PCNX2, PDCL2, PDE4D, PDS5A, PDS5B, PEMT, PFDN5, PHACTR1, PHACTR3, PHF11, PHLDA3, PHLPP1, PICK1, PIGY, PITPNM2, PIWIL2, PLA2G15, PLCB1, PLCE1, PLD1, PLEK, PLEKHA7, PLPPR3, PNLDC1, POC1B, POLQ, POLR1A, POLR2E, POMT2, POT1, PPIC, PPP1R12A, PPP2R1B, PPP2R2C, PPP3R1, PPP4R4, PRDM6, PRDX5, PRIMPOL, PRKAG3, PRKDC, PRMT7, PROK1, PRPF40A, PRPF6, PRRX1, PRTN3, PSKH1, PSMB10, PSTPIP1, PTCD3, PTK2B, PTN, PTPRO, PTPRT, PYURF, QPRT, QTMAN, QTRT2, R3HDM4, RAB27B, RAB7A, RABGAP1L, RAD51C, RALY, RALYL, RANBP10, RARG, RASD1, RASSF1, RBFOX1, RBMS2, RCBTB1, RCL1, RGR, RGS10, RGS19, RHOU, RIMS1, RIPOR1, RMDN1, RMDN2, RNF150, RNF180, ROBO2, RPS6KA4, RPTOR, RSPH4A, RSPH6A, RYR2, SAMD10, SAMD12, SAYSD1, SEC11C, SEC16B, SERGEF, SERPINA10, SETD3, SETDB2, SF3B5, SH3RF1, SHANK2, SLC10A1, SLC12A4, SLC16A8, SLC1A1, SLC22A5, SLC24A2, SLC25A33, SLC30A6, SLC35A3, SLC35F1, SLC38A4, SLC39A14, SLC49A4, SLC4A9, SLC61A1, SLC71A1, SLC7A6, SLC7A6OS, SLC8A3, SLC9A1, SMPD3, SNTB1, SNX31, SOX18, SOX6, SP1, SP3, SP7, SPATA6L, SPHKAP, SPN, SREBF2, SRGAP1, SRL, SSBP2, ST6GALNAC3, STAMBPL1, STARD13, STK32B, STX11, STXBP5L, SULF2, SYCP2L, SYMPK, SYNE1, SYNGR2, TAFA2, TAFA5, TBC1D4, TBCE, TCEA2, TENM4, TES, TFAP4, TG, TGFBRAP1, THAP11, THSD4, THSD7A, THUMPD2, TLL1, TM4SF4, TM6SF1, TMC6, TMC8, TMEM107, TMEM132D, TMEM161B, TMEM259, TMEM40, TMEM41A, TMEM63B, TMEM63C, TMEM64, TNFAIP2, TNNI1, TNNT2, TNRC6C, TOX2, TPD52L2, TPH1, TPPP, TRAFD1, TRAPPC8, TRIM62, TRIM67, TRIP13, TRMT112, TSLIG3B, TSNAXIP1, TSPAN3, TTC21B, TTC28, TTLL5, TTN, TUSC2, UBAC2, UBAP2, UBAP2L, UBE2R2, UBE2U, UBE2V2, UCKL1, USP53, UVRAG, VCPIP1, VHL, VPS13C, WDFY4, WDR18, WNT10A, WNT6, XCR1, XKR9, XPOT, XYLT1, YEATS4, YLPM1, ZBTB46, ZC3HC1, ZFAT, ZFPM2, ZNF354A, ZNF512B, ZNF569, ZNF570, ZNF740, ZNF804A, ZNRF1
Column: 13059_2024_3288_MOESM2_ESM.xlsx-Table_S29-Unnamed_4

Genes (175): ABLIM3, ADAMTSL1, ADCY2, ADGRB3, AHNAK, AIG1, ALPK2, AMPD3, ANKS1B, ANKUB1, ARHGAP42, ATG14, ATP6V0D2, ATRNL1, BARX2, BMPR1B, CAPN8, CCBE1, CCSER1, CDH12, CDKL4, CDS1, CEP126, CERKL, CERT1, CHD1L, CNTN3, CNTNAP2, COG7, COL11A1, COL14A1, CPT2, CRTAC1, CSGALNACT1, CSNK2A1, CTNNB1, DACH1, DCHS2, DDB2, DDX18, DEPTOR, DGKB, DISC1, DLG5, DMXL1, DMXL2, DOCK7, DST, ENTPD3, EPAS1, EVA1C, EVC, EXOC4, FAM135A, FAT3, FHIT, FSTL5, GALNTL6, GGA2, GLRA1, GOLM2, GOLPH3L, GOT1L1, GRAMD1B, GRIA2, GRID1, GRID2, GRIK2, GTF2IRD1, HEATR5A, HECW2, HGSNAT, HMCN1, HMGCS2, HPSE2, HS3ST4, HS3ST5, IL15, INPP4B, ITGA2, ITSN1, KCNQ5, KLHL1, LAMA2, LOXL4, MACROD2, MAGI2, MARCHF1, MARCHF5, MARVELD2, MDM4, MIPOL1, MPPED2, MSRB2, MTUS2, NAPEPLD, NAV2, NAV3, NCKAP5, NDUFA10, NELL1, NFKBIA, NKAIN2, NOM1, OPCML, PAFAH2, PCCB, PCDH9, PDE10A, PDE4DIP, PDZK1, PEAK1, PELI2, PIGK, PIGV, PLD5, PLXDC2, PPFIA2, PPHLN1, PRDM5, PREX2, PRIM2, PRKCA, PRMT3, PRR16, PSMA6, PTGER3, RASA2, RBPMS, RFX3, RGMA, RIMS1, RIMS2, RNF213, ROBO1, RYR2, SDK1, SEC23A, SHISAL2B, SIN3B, SLAMF6, SLC35D1, SLC39A10, SNRPB, SNTB1, SNX7, SPEF2, SPO11, STK31, SUPT16H, SV2A, SYNDIG1, SYT1, SYT10, SYT9, TCERG1L, TEAD1, TET2, TEX9, TFRC, TINAG, TMEM62, TP73, TRPC4, TRPS1, TRRAP, TSG101, TTC23L, TTC6, USF2, USP38, WBP4, WDTC1, ZBTB38, ZMYM1
Column: 13059_2024_3288_MOESM2_ESM.xlsx-Table_S37-Unnamed_7

Genes (14): BMPR1B, CSNK2A1, DACH1, FSTL5, GGA2, GRID1, MACROD2, NAPEPLD, PLXDC2, PRMT3, SPEF2, TEAD1, TET2, ZBTB38
Column: 13059_2024_3288_MOESM2_ESM.xlsx-Table_S38-Unnamed_1

Genes (34): ARHGAP26, BNC2, CEMIP, COG5, EPB41L2, EPHB1, ERCC6L2, ESRRA, FAF1, FAM221A, GJB3, GREB1L, LDLRAD4, MACROD1, MEGF6, NCOA3, NLGN4X, PAK5, PALB2, RABGAP1L, SESN3, SLC35D4, SLC44A4, SPIRE1, ST8SIA5, SYCP1, TEKTL1, TENM4, TMA16, TRMT112, TRPC1, TSPAN32, USP7, ZYG11B
Column: 13059_2024_3288_MOESM2_ESM.xlsx-Table_S41-Unnamed_4

Genes (14): ABCC1, BEND7, CA10, DPP10, FAM135B, KIF17, LSAMP, MATN2, NGLY1, NPSR1, RYR2, SLC67A1, SYT1, TRMT44
Column: 13059_2024_3288_MOESM2_ESM.xlsx-Table_S43-Unnamed_4

Genes (934): A1BG, ABCA12, ABCA13, ABCB5, ABCB7, ABHD2, ABI3BP, ABLIM2, ABO, ABTB2, ACADL, ACBD5, ACER1, ACIN1, ADAM22, ADAM23, ADAMTS17, ADAMTS18, ADAMTS20, ADAMTS3, ADAP1, ADCY2, ADCY7, ADGRB3, ADGRG1, ADGRL1, ADGRL3, ADGRV1, AFDN, AGBL1, AGMO, AIG1, AIRE, AK3, AK5, ALDOB, ALK, ALOX5, ALPK2, AMBRA1, AMPH, ANK3, ANKK1, ANKRA2, ANKRD42, ANKRD44, ANKS1B, ANKS4B, ANO4, ANO9, AP3B2, AP5B1, APCDD1L, ARB2A, ARFGEF1, ARHGAP10, ARHGAP15, ARHGAP6, ARHGAP8, ARHGEF28, ARHGEF3, ARHGEF9, ARL13B, ARL14EP, ARL15, ARL6IP6, ARMC2, ARMH4, ARNT2, ARSG, ASB4, ASPA, ASTN2, ATE1, ATG7, ATP10A, ATP11B, ATP1B1, ATP1B4, ATP2B1, ATP2B2, ATP6V1C1, ATP6V1C2, ATP8B4, ATRN, ATRNL1, AZI2, B4GALT4, BBS1, BCAP29, BCAR1, BCAS3, BCL2, BICC1, BICRA, BLM, BMPR1B, BMPR2, BNC2, BRD8, C1GALT1, C2CD3, CACNA1C, CACNA2D2, CACNA2D3, CADM1, CAMKMT, CARS2, CAST, CATSPER3, CATSPERB, CCDC13, CCDC148, CCDC171, CCDC178, CCDC192, CCDC60, CCR3, CCSER1, CD28, CD7, CDA, CDC14A, CDC23, CDH11, CDH18, CDH2, CDK13, CDK19, CDKL4, CDON, CELF4, CEMIP2, CEP290, CEP78, CEP85L, CERKL, CERS6, CFAP161, CFAP77, CHCHD4, CHL1, CHM, CHMP7, CHN1, CIDEC, CIROP, CKS2, CLASP1, CLIC4, CLIP1, CLIP2, CLOCK, CLPB, CLSTN2, CMIP, CMSS1, CNBD1, CNDP1, CNDP2, CNTN3, CNTN6, CNTNAP2, COG5, COL21A1, COL24A1, COL4A5, COL5A2, COL9A1, COLEC10, COMMD1, COMMD5, COX5A, CPLX1, CPNE4, CPNE8, CPPED1, CPQ, CPXM2, CRACD, CRADD, CRIPT, CRNKL1, CRTC3, CRYM, CSMD1, CSRNP3, CTNNA2, CTNNA3, CWF19L2, CX3CL1, CXADR, CYP2C18, CYRIA, CYYR1, DACH2, DARS1, DCAF6, DCC, DCDC1, DCTPP1, DDB2, DDX4, DDX59, DEFB129, DENND1A, DENND1B, DGKB, DGKI, DGKK, DHX16, DIAPH3, DISP1, DLGAP1, DMD, DMP1, DMXL2, DNAH3, DNAH6, DNAJC15, DNER, DNTTIP2, DOCK1, DOCK4, DOK6, DPH6, DPP3, DPP6, DPPA4, DPYD, DPYS, DRC7, DSCAML1, DTNA, DTWD2, DTX4, DYNC2H1, DZIP3, E2F6, EBAG9, EEPD1, EFCAB6, EFNA5, EHD4, EIF2S1, EIF4A2, EIF4G3, ELF2, ELL2, ELOF1, EMCN, EML1, ENOX1, ENPEP, ENPP3, EOGT, EPB41L1, EPB41L2, EPB41L4B, EPHA6, EPHB1, EPHB2, ERBB4, ERC1, ERCC6, ERCC6L2, ERGIC3, ERLIN2, ERMN, ESYT2, ETNK2, ETNPPL, ETV6, EVA1A, EVC2, EXOC4, EXOC6B, EYA4, FAF1, FAM124A, FAM135A, FAM149A, FAM174A, FAM184A, FAM186A, FAM217B, FAM227B, FARSB, FASTKD5, FAT3, FBN1, FBXW12, FGF10, FGF14, FGF6, FGF7, FGFR2, FHIT, FHL5, FILIP1L, FMNL2, FNDC3B, FOXK2, FOXO3, FPGS, FRMPD2, FSD2, FYB1, FYB2, FYN, GAB1, GAB2, GABRA3, GABRB3, GABRG3, GALNT18, GALNT9, GALNTL6, GAREM1, GBE1, GGA2, GKAP1, GLCE, GLG1, GLIS3, GLYATL2, GMDS, GMNN, GNAI1, GNAI3, GNAO1, GNAT2, GOLPH3L, GPC1, GPC5, GPHN, GPLD1, GPRIN3, GRAMD1C, GRAP2, GREB1L, GRIA4, GRID2, GRIK1, GRIK4, GRM1, GRM5, GSG1L, GSN, GSTZ1, GXYLT2, HCN1, HCST, HELLS, HELQ, HHAT, HHLA2, HIBADH, HIPK3, HLCS, HMGXB3, HNF1B, HNMT, HNRNPA2B1, HORMAD1, HS3ST4, HTT, HYCC1, IFT54, IGF2BP2, IGF2R, IGLON5, IGSF11, IGSF21, IL12B, IL1R1, IL1RAPL2, IL3RA, IMMP2L, INTS7, IQSEC1, IQSEC3, ITGA1, ITGA11, ITGA2, ITK, ITPKB, ITPR2, JAGN1, JAKMIP3, JARID2, JOSD1, JPH2, KCNC2, KCNC3, KCNH1, KCNH5, KCNH7, KCNIP4, KCNK9, KCNT2, KCTD7, KCTD8, KDM2A, KDM5B, KDSR, KHDRBS2, KHDRBS3, KIAA0825, KIAA1614, KIF1A, KIF20A, KIFAP3, KITLG, KLB, KLHL29, KNDC1, KPNA1, KTN1, LAMA1, LAMC1, LANCL3, LARGE1, LARS1, LARS2, LCP1, LDAH, LDLRAD3, LIN7A, LPCAT1, LPP, LRBA, LRRC39, LRRC49, LRRC7, LRRK2, LRSAM1, LSAMP, LURAP1L, MACROD1, MACROD2, MAFA, MAGI1, MAGI2, MAGOHB, MALRD1, MANBA, MAOB, MAP3K7, MAP4K4, MAP7, MAPK10, MAPK4, MARCHF4, MARF1, MARVELD1, MATCAP2, MATN2, MBNL2, MBTD1, MCC, MCF2L, MCFD2, MCUB, MDN1, MECOM, MED15, MED22, MED7, MEIOB, METRNL, METTL24, MFSD11, MGAM2, MGLL, MGST2, MICALL1, MINK1, MKRN1, MLNR, MOCS1, MOXD1, MPDZ, MPPE1, MPZL1, MROH9, MRPS31, MRS2, MRTFA, MSH2, MSI1, MTARC1, MTARC2, MTCL1, MTMR14, MTX2, MYDGF, MYH14, MYO1A, MYO5B, MYO9B, MYRIP, N4BP1, NAA20, NAALADL2, NALF1, NAP1L4, NARS2, NAV3, NBAS, NCAM2, NCK1, NCKAP5, NCOA1, NDUFS4, NELL1, NF1, NFE2L3, NFIA, NIBAN2, NIPSNAP3A, NKAIN2, NLGN1, NLGN4X, NLRP2, NMNAT2, NOSTRIN, NOTCH2, NRAP, NRBF2, NRG1, NRG3, NRXN1, NRXN3, NSD1, NSD3, NUDCD1, NUDT6, NUSAP1, NYAP2, OCA2, ODF2L, OPCML, OPRM1, OSBP2, OSCP1, OSTC, OTOA, OTOGL, OTULINL, OXR1, OXSR1, PACRG, PACSIN2, PAFAH2, PALLD, PANX1, PAQR5, PARD3, PARP8, PASD1, PAX3, PBX3, PC, PCBP3, PCDH15, PCDH7, PCDH9, PCID2, PCNX2, PDE10A, PDE1A, PDE2A, PDE4D, PDE9A, PDGFD, PDK4, PDLIM5, PDZRN4, PEAK1, PGBD5, PGLYRP2, PGM2, PHACTR1, PHF14, PHLPP1, PIBF1, PIK3CB, PINX1, PIP5K1B, PIP5K1C, PKD1L2, PKHD1L1, PLCH1, PLCXD3, PLEK, PLLP, PLPPR1, PLPPR5, PLXDC2, PNKD, PODXL, POFUT3, POGLUT3, POLR2J, POU6F2, PPM1L, PPP1R16B, PPP2R3A, PPP3CA, PRELID1, PREX1, PRICKLE2, PRKACA, PRKACB, PRKAR2B, PRKCA, PRKG1, PRKN, PROSER2, PRR16, PRSS23, PRSS38, PRTG, PSD3, PSMD14, PTBP3, PTCHD4, PTGER3, PTP4A1, PTPN13, PTPN23, PTPRD, PTPRF, PTPRK, PTPRM, PTPRN2, PTPRR, PTPRT, PUDP, PUM3, PUS1, PXDN, QTMAN, RAB24, RAB30, RAB8A, RABGAP1L, RAD51B, RALBP1, RARB, RASGRF2, RASSF2, RASSF8, RBFOX1, RBFOX3, RBM41, RBMS1, RBMS3, RBMXL2, RERG, REV3L, RFC4, RFX4, RGMB, RGS17, RGS6, RHAG, RMDN1, RNF130, RNF150, ROBO1, ROBO2, ROCK2, RORA, RPAP2, RPL19, RPL30, RPL9, RRAS2, RSF1, RSU1, RUNDC3A, RUNDC3B, RWDD2B, RXFP1, RYR2, RYR3, SAMD1, SAMD4A, SASH1, SAT2, SAXO6, SBF2, SCAF8, SCAMP2, SCAPER, SCARA3, SCFD2, SCIN, SCLT1, SDCBP, SDK1, SDR42E2, SEC24A, SEMA4D, SEMA5A, SEPTIN9, SF3B1, SFTA2, SGCD, SGCZ, SGMS1, SGPP2, SH2D1B, SH3BP4, SH3D19, SH3GL2, SHANK2, SHBG, SHISA5, SHISA9, SHTN1, SIAH2, SIK2, SIM1, SIN3B, SKAP2, SKIC3, SLC12A1, SLC12A6, SLC16A7, SLC22A1, SLC22A3, SLC23A2, SLC24A2, SLC25A17, SLC25A31, SLC25A38, SLC27A2, SLC27A6, SLC2A13, SLC35D1, SLC35D4, SLC37A1, SLC39A13, SLC46A3, SLC47A2, SLC66A3, SLC68A1, SMARCA1, SMARCD3, SMARCE1, SMYD3, SNAP91, SNED1, SNX14, SOBP, SORCS2, SORCS3, SORL1, SOX13, SOX30, SOX6, SP110, SPECC1L, SPO11, SPRED2, SREBF2, SRGAP3, SS18, SSUH2, ST6GALNAC3, ST7, ST8SIA5, ST8SIA6, STAC2, STARD13, STK3, STK4, STPG2, STX8, STXBP6, SULT1B1, SUPT3H, SURF6, SUV39H1, SV2B, SVIL, SWT1, SYN3, SYNE1, SYNPR, SYT1, SYT14, SYT7, TACC2, TAF1A, TAFA1, TARS1, TATDN3, TBC1D22A, TBC1D23, TBC1D9B, TBCK, TBL1XR1, TCF4, TENM2, TET2, TGFBR1, THSD7B, TIMM29, TINAG, TIPE3, TLR4, TMEM123, TMEM131, TMEM132D, TMEM135, TMEM161A, TMEM161B, TMEM248, TMEM42, TMEM43, TMEM87A, TMPRSS11D, TMTC1, TMTC2, TOMM20, TOMM22, TONSL, TOPBP1, TPD52, TPST2, TRABD, TRAF6, TRAK1, TRAPPC13, TRAPPC8, TRAPPC9, TRDMT1, TRDN, TRHDE, TRIM24, TRIM33, TRIP12, TRPC4, TRPS1, TSHZ2, TSPAN12, TSPAN7, TTC23, TTC23L, TTC39B, TTC6, TTC7B, TTF1, TTLL8, TYRO3, TYROBP, UBA6, UBE2L3, UBE2U, UBOX5, UBQLN1, UGCG, UGGT1, UHRF1, ULK1, UNC13C, UNC5D, UNC93A, UPP2, URM1, USH1C, USP13, USP25, USP3, USP32, UST, UTP15, UTRN, VAT1L, VAV2, VAV3, VEGFA, VGLL4, VMP1, VOPP1, VPS13C, VPS28, VPS33A, VSIG10L, VWDE, WAC, WDR33, WDR4, WDR70, WDTC1, WEE1, WIF1, WSCD2, WWOX, WWP1, XDH, XG, XPOT, YAP1, YBX3, YES1, YIPF2, YIPF4, YPEL2, YWHAQ, ZBTB16, ZBTB20, ZBTB7C, ZC3H15, ZC3H3, ZC3H8, ZEB1, ZFP37, ZFPM2, ZFYVE28, ZGRF1, ZNF367, ZNF423, ZNF652, ZNF662, ZNF7, ZNF771, ZNF775, ZNF852, ZSCAN22
Column: 13059_2024_3288_MOESM2_ESM.xlsx-Table_S46-Unnamed_4

Paper: PMC11155191 (part 2 of 2)
